Paper: PMC8650421
Gene lists read by software from the paper's tables and supplementary files (Rummagene). Names were converted to human gene symbols, whatever the organism studied; row order is not kept.

Column: 12859_2021_Article_4503.nxml--Gene
Caption: the five key AGs and their risk score were correlated with these clinicopathological factors. SERPIN**1**  The correlation coefficients between key autophagy genes and clinicopathological factors (r2, P)SERPINA1HSPA8HSPB8MAP1LC3ADIRAS3riskScore
Genes (5): HSPB8, MAP1LC3A, DIRAS3, SERPINA1, HSPA8
